Gene lists read by software from the paper's tables and supplementary files (Rummagene). Names were converted to human gene symbols, whatever the organism studied; row order is not kept.

Genes (8): UNC13C RAB9A GPI FAM220A LDHA RAB14 PKD2 CISH
Column: 41598_2018_Article_30859.nxml--Ensembl_ID
Caption: with a step size of 1 and observed the maximum AUC of 0.88 with 8**2**  Top 12 genes most differentially changing between 25 high and 25 low European American LDLC respondersGPICISHPKD2RAB14RAB9ALDHAUNC13CFAM220ADNM1P46AC138409.2ZNF542PAF001548.2

Paper: PMC6102286
